Paper: PMC7277070
Source: Rummagene, which extracts columns of genes from supplementary tables. Genes are given as human symbols even where the study used another organism, and not in the table's order.

Column: ECAM2020-4095967.nxml--Gene
Caption: and the ΔCT method to analyze the results. The primer sequences are shown in **Table 3**  Forward and reverse primer sequences used for real-time PCReNOSCOL1A1COL3A1TGF-β1VEGFVEGFR2GAPDH
Genes (6): COL1A1, COL3A1, GAPDH, KDR, NOS3, VEGFA
